Paper: PMC11822654
Gene lists read by software from the paper's tables and supplementary files (Rummagene). Names were converted to human gene symbols, whatever the organism studied; row order is not kept.

Column: ACEL-24-e14467.nxml-TABLE_1-Molecule
Genes (8): P2RY2 GPR132 MBTPS1 PECAM1 LRP1 CX3CR1 CD47 SIGLEC10

Column: ACEL-24-e14467.nxml-TABLE_2-Molecule
Genes (5): NRF1 TRPM7 ROS1 WDFY3 MT-CO2
